Paper: PMC12869252 (part 11 of 12)
Gene lists read by software from the paper's tables and supplementary files (Rummagene). Names were converted to human gene symbols, whatever the organism studied; row order is not kept.

Column: mmc1.xlsx-ST8-Unnamed_1004
Genes (19): SEZ6L2 SERPINI1 GUSB NOTCH2 DPP4 CEBPB ERN1 PTPRK OGN PCOLCE ALCAM VSIG4 TCOF1 GSTA1 SORCS2 PLA2G15 SCN4B CHLSN CSF1

Column: mmc1.xlsx-ST8-Unnamed_1005
Genes (19): IL6R THOP1 NUCB2 TYRO3 PTPRM CD14 TGOLN2 ENO3 MAMDC4 ICAM3 APOC1 ACY1 ABCA2 KRT18 CD58 CFB LGALS9 FABP3 ADAMTS4

Column: mmc1.xlsx-ST8-Unnamed_1006
Genes (19): CES2 LMNB2 THY1 NID1 DCTPP1 LGALS4 CRLF1 OGN DLK1 NRP2 CD83 CTSO ROBO2 TCOF1 NOTCH2 MDH1 GFAP ADAM9 KLF4

Column: mmc1.xlsx-ST8-Unnamed_1007
Genes (19): SPINT2 RNF149 AMIGO2 FSTL1 NRCAM HAVCR2 TNFSF13B CD58 NCS1 C1R PEAR1 CRELD2 ADAMTS4 RFC4 FNTA CTSO APBB1IP PDCD5 MASP1

Column: mmc1.xlsx-ST8-Unnamed_1008
Genes (18): CA12 CRIM1 GPR37 IL1RN CPM ANPEP HS6ST1 CA4 IL16 PTK7 RGMA OSCAR NOTCH2 CSF1 PLA2G15 EPHA4 HSPA2 IL6R

Column: mmc1.xlsx-ST8-Unnamed_1009
Genes (19): LGALS9 NUCB2 ADA SELE LILRB1 VGF LAMB1 OSCAR BAG3 AGRN NEO1 SSC5D PREB ROBO2 CHLSN GOT1 BLNK HYAL1 DDT

Column: mmc1.xlsx-ST8-Unnamed_1010
Genes (19): LMNB2 NOS3 CTSO PLAT ENO3 LGMN HYAL1 INHBB IL18BP APBB1IP NFKBIE LECT2 NPC2 ACY1 TNFSF10 ICAM3 AHSG CLEC3B FABP4

Column: mmc1.xlsx-ST8-Unnamed_1011
Genes (19): SEMA4C IL18BP PTPRN2 POF1B NCS1 CES2 CNDP1 CHGB CD163 GPD1 NME3 ANPEP LGALS4 ST6GAL1 CDH2 LILRB1 PPP3R1 LILRB4 GM2A

Column: mmc1.xlsx-ST8-Unnamed_1012
Genes (19): HYAL1 NOTCH1 PCOLCE BLNK TGFBR3 TNXB FBLN2 CPM FNTA SPON2 CRELD2 C3 TFF3 CSF3R IFI30 LSP1 ICAM1 SEL1L INHBB

Column: mmc1.xlsx-ST8-Unnamed_1013
Genes (19): TNFRSF10B AGRN IL18BP CDH2 PTPRM INHBC STC1 MEPE IL1RN CTHRC1 CSPG4 GUSB EGFL7 USP28 SFRP4 ADAM8 PLAU SEMA4C DTNB

Column: mmc1.xlsx-ST8-Unnamed_1014
Genes (18): CD40 FBLN2 CD27 TNFRSF1B CNDP1 NPC2 ERP44 DKK4 IL6R CD163 SORCS2 OSCAR CD302 PTPRS KLK6 TGFBR3 PKD2 CD93

Column: mmc1.xlsx-ST8-Unnamed_1015
Genes (18): GALNT10 PCOLCE TIMP4 NT5E DTNB DCTPP1 NRP2 LAMA4 BLNK CD36 FABP3 THPO EPS8L2 ST6GAL1 CTBS PILRA GGT1 GLOD4

Column: mmc1.xlsx-ST8-Unnamed_1016
Genes (18): KLK6 PLAU LETM1 SCLY INSR EGFL7 CD40 ERN1 FGFR2 KLKB1 OGN VASN BTN2A1 FSTL1 ITGAV SUSD5 CRELD2 PTPRM

Column: mmc1.xlsx-ST8-Unnamed_1017
Genes (18): TXNDC15 LAYN C5 NOTCH1 KLRB1 SCLY PPL TYRO3 CTBS FSTL1 OSCAR VIT LRIG3 PTPRS CHI3L1 LAMB1 GGT5 LIFR

Column: mmc1.xlsx-ST8-Unnamed_1018
Genes (18): PLAT NUDT5 INSR SERPINI1 HSDL2 LAMB1 DPY30 NOTCH2 IFNLR1 CDNF CTHRC1 IL10RB CALCA FAS BLNK LDLR TPK1 LGMN

Column: mmc1.xlsx-ST8-Unnamed_1019
Genes (19): TXNDC15 CD302 LGMN TTR GLA SEZ6L IMMT HAVCR2 PPL CSF3R CILP VSNL1 NPY PLAT PCDH1 SART1 EDA2R F10 MAMDC4

Column: mmc1.xlsx-ST8-Unnamed_1020
Genes (18): SERPINI1 CHGB ANGPTL2 HNMT EPS8L2 LYVE1 ANPEP CNDP1 LIFR SEZ6L TGFBR2 NID1 CAPG FAS GPNMB RNASET2 NCR1 PCDH9

Column: mmc1.xlsx-ST8-Unnamed_1021
Genes (19): CSF3R CGREF1 MAMDC4 VWA1 CHGB SORBS1 TTR GLIPR1 MASP1 LYVE1 C3 PEAR1 PGF TF BTN2A1 DCN PLIN3 ADAMTSL2 CD40

Column: mmc1.xlsx-ST8-Unnamed_1022
Genes (19): CNTN3 SFRP4 LYVE1 MSR1 HS6ST1 DCN IFNAR1 PEAR1 CGREF1 TFPI SOX9 C5 NT5E PODXL2 C3 ITIH4 IL18BP PLA2G15 CSPG4

Column: mmc1.xlsx-ST8-Unnamed_1023
Genes (18): ADAM22 IL15RA CNTN3 LRIG1 TACSTD2 PREB SCLY PKD1 CD93 ITGB2 QPCT CD40 TNFSF10 STC2 ADAM23 SPON2 EGFR IL10RB

Column: mmc1.xlsx-ST8-Unnamed_1024
Genes (17): DCN VSIG4 ACY1 THBD ASPN BAMBI PTPRN2 SOX9 ADAM23 ITGB2 LGALS3BP LRG1 CD300C SCLY PILRA F10 MERTK

Column: mmc1.xlsx-ST8-Unnamed_1025
Genes (17): NFASC CDH1 CDH2 BLMH SEL1L MERTK POLR2F TGFBR2 FNTA PLA2G2A VSIG4 TNFRSF12A GGT5 CLSTN3 ACY1 LIFR LRIG1

Column: mmc1.xlsx-ST8-Unnamed_1026
Genes (18): BLMH CES2 GUSB CAMKK1 ADAM8 VWC2 TPK1 CRLF1 FBLN2 EZR RECK NPY PGF RET CEACAM19 PRCP POLR2F IL15RA

Column: mmc1.xlsx-ST8-Unnamed_1027
Genes (18): HIP1R CRLF1 GPI TGFBI RNF149 MERTK EGFR BTN3A2 FNTA CDHR5 PCDH9 IL6R SWAP70 VWC2 SNED1 ANGPTL2 DTNB CPXM2

Column: mmc1.xlsx-ST8-Unnamed_1028
Genes (17): IL16 BLMH GUSB COMP NRP2 TGFB1 ADAMTS15 RECK WARS1 SORCS2 THBD NT5C1A GLIPR1 RNF149 DCN SCN4B APOL1

Column: mmc1.xlsx-ST8-Unnamed_1029
Genes (17): PAMR1 CTBS FAP ADAMTS1 IFNAR1 TNFRSF13C IL6R SPINT2 VAMP5 THOP1 L1CAM SNED1 SOX9 FABP3 IL16 SSC5D TNFRSF12A

Column: mmc1.xlsx-ST8-Unnamed_1030
Genes (18): OGN ANG CD28 RSPO3 SSC5D ADAM9 FABP4 SFRP1 CFC1 WARS1 NRP2 ADAM22 RNASE6 IL15RA ANGPTL1 F3 CRELD2 EZR

Column: mmc1.xlsx-ST8-Unnamed_1031
Genes (18): OSCAR ADAMTS1 ACP5 GDF15 CD58 MAP2 CEACAM19 FABP4 SPINK2 OSMR ITGA5 MERTK PI16 CRELD2 CPXM2 CD14 COQ7 RSPO3

Column: mmc1.xlsx-ST8-Unnamed_1032
Genes (17): BLMH ANGPTL1 CRIM1 EDA2R PPP3R1 OSCAR CYTL1 IGF2R F12 B4GALT1 SWAP70 ADAMTS1 ICAM1 FABP4 NT5C1A LAYN ENAH

Column: mmc1.xlsx-ST8-Unnamed_1033
Genes (16): LMOD1 NOTCH2 BLNK MAD1L1 RECK VGF PPL COQ7 PAMR1 TGFB1 IGFBP6 GFRA3 ICAM1 B3GNT7 GFAP CHCHD6

Column: mmc1.xlsx-ST8-Unnamed_1034
Genes (17): CREG1 FAS PI16 SUGP1 L1CAM RNASE6 CSF3R STC1 ERBB2 LMOD1 NUCB2 HMOX2 PTPRF ENAH LGMN NRCAM KDR

Column: mmc1.xlsx-ST8-Unnamed_1035
Genes (17): ITGA5 CNDP1 RARRES2 PROS1 MAD1L1 ERP44 FLRT2 IFI30 CSPG4 GPR37 CTSO CD200 AHNAK2 KLK11 SFRP1 PON2 SNED1

Column: mmc1.xlsx-ST8-Unnamed_1036
Genes (17): ROBO1 HAVCR2 SIGLEC8 WARS1 TNFRSF1A IGF2R PBLD TFPI2 TTR KYNU SFRP1 TNFRSF10B LAMA4 CD14 CD40 OGFR CSF3R

Column: mmc1.xlsx-ST8-Unnamed_1037
Genes (18): PTH1R TNFRSF1B CGREF1 KYNU SELE PLIN1 CD48 ASGR1 ADAMTS1 ANPEP IGFBP6 NPPC EFHD1 CD14 NT5E CSPG4 COCH CYTL1

Column: mmc1.xlsx-ST8-Unnamed_1038
Genes (18): VASN VNN1 GALNT10 ITGB2 PIGR PDGFC SCLY ANGPTL1 GFAP EPHB4 DPT C1S FGFBP2 GPD1 PLIN1 CD40 CYTL1 HYAL1

Column: mmc1.xlsx-ST8-Unnamed_1039
Genes (18): VWC2 ACTA2 IL18BP COQ7 LGALS3 PDGFC TXNRD1 LIFR SCLY TCN2 GFAP ERN1 CD48 FSTL3 FNDC1 ERBB2 VASN NRCAM

Column: mmc1.xlsx-ST8-Unnamed_1040
Genes (19): KCTD5 DLL1 PROS1 GLA LIFR CSF1R ENAH NRCAM GPR37 TYRO3 PDGFC CDNF SOX9 IFNGR1 MOG ASAH1 LGALS3 SPON2 RNF149

Column: mmc1.xlsx-ST8-Unnamed_1041
Genes (19): MAD1L1 SMOC1 GPR37 TCN2 TNFRSF1A CDH2 GLA HS3ST3B1 ADM ITIH4 CDNF OGFR KCTD5 C1QTNF1 GGT1 NPY IL16 CPA4 IL15RA

Column: mmc1.xlsx-ST8-Unnamed_1042
Genes (18): IL4R LRIG3 GLA TNFRSF10A ACP5 CSF1R SELE EFNA4 FBLN2 ASGR1 CD34 LDLR MERTK CDA CREG1 ITIH4 PCDH9 LGALS3BP

Column: mmc1.xlsx-ST8-Unnamed_1043
Genes (18): KCTD5 C1S BLMH IFNLR1 PTPRR SIGLEC8 GM2A SPINT1 DCN GPD1 HEPH CDA DTNB NFASC MARCO BMPER GPNMB ITGB5

Column: mmc1.xlsx-ST8-Unnamed_1044
Genes (18): ACTA2 COCH CLEC14A HS6ST1 PLXNB2 BCAT1 IL13RA1 ISM1 RECK SLC39A5 FSTL3 FLT4 PTPRR SOX9 VWF KLK6 PLIN1 ITIH4

Column: mmc1.xlsx-ST8-Unnamed_1045
Genes (18): ACTA2 THBS2 SNED1 IL15RA C1QTNF1 PENK MOG CDNF PCDH1 CD248 ADM QPCT CTBS CLEC1A CD274 PDGFC SPP1 PRCP

Column: mmc1.xlsx-ST8-Unnamed_1046
Genes (18): SETMAR EPHB6 CD34 TCN2 GGT1 INSR FABP5 EFNA4 BLMH HS6ST2 NFASC TNFSF10 ANGPTL1 GLA NOMO1 MOG TGFBI LCN2

Column: mmc1.xlsx-ST8-Unnamed_1047
Genes (18): GGT1 TGFBR1 CLEC14A PHLDB1 ENAH ISM1 SEL1L BMPER HNMT RECK PPL CD248 MIA KCTD5 RNASET2 DTX3 EFEMP1 IL18R1

Column: mmc1.xlsx-ST8-Unnamed_1048
Genes (19): PRSS8 CCDC80 NTRK2 FAS TNFRSF11B ADAMTSL2 C1QTNF1 SCARF2 LRIG3 MAMDC2 PI16 EPHB6 PALM IL13RA1 PRCP TF CDA DDAH1 CES1

Column: mmc1.xlsx-ST8-Unnamed_1049
Genes (19): SPINT1 PLAUR ELN SNED1 LYVE1 IL1R1 AXL HAVCR1 ITIH4 LRRC25 IFNLR1 ANG MAD1L1 ERBB3 CD34 TGFBI RBFOX3 PEPD PENK

Column: mmc1.xlsx-ST8-Unnamed_1050
Genes (19): SORCS2 IL18R1 FLT4 BTN3A2 QPCT HNMT GFRA2 MATN2 IL6 NTRK2 ISM1 CGREF1 PON2 OSMR GPKOW NOMO1 WARS1 SCARF2 SEMA3F

Column: mmc1.xlsx-ST8-Unnamed_1051
Genes (19): IGFBP3 ADAMTS1 BLOC1S3 SCG2 DTX3 CNTN3 CHRDL1 ADAMTS15 THBS2 EPHB6 TNFRSF11B TFPI2 SCN4B TF LRRC25 CDA ANG LAMP2 OGN

Column: mmc1.xlsx-ST8-Unnamed_1052
Genes (19): OSMR NTRK2 PALM ANGPTL1 CREG1 CD248 PEPD CLEC10A FLT4 IL18R1 CD58 GFRA1 LRP11 RTN4R ITGB2 ELN ENG ADAM9 IGFBP3

Column: mmc1.xlsx-ST8-Unnamed_1053
Genes (18): LRP1 LAYN TNFRSF11B ITGAM DDAH1 ANG THBS2 CXCL16 HNMT SERPINA5 B4GALT1 SCG2 COQ7 VSIG4 AMIGO2 CLSTN3 ERBB3 ACE2

Column: mmc1.xlsx-ST8-Unnamed_1054
Genes (19): TNF ENAH FAP KDR RTN4R QDPR PDGFC TF WFDC2 NUCB2 CRIM1 SEZ6L2 POLR2F CANT1 AXL OSMR CTSS HS6ST2 SEMA3F

Column: mmc1.xlsx-ST8-Unnamed_1055
Genes (19): CALB2 ABCA2 CTSO NTRK2 ELN VGF RARRES1 LAMP2 ACVRL1 SCG2 CD164 TCN2 CREG1 EDN1 CD248 SIGLEC1 MIA BTN3A2 HGF

Column: mmc1.xlsx-ST8-Unnamed_1056
Genes (18): CSF1R RNASE4 CRLF1 AGT IFI30 TNFRSF9 WFDC2 ANG FGF12 TCOF1 HAVCR2 COLEC12 SCN4B COCH SCARF2 DDAH1 PTPRC EPHA2

Column: mmc1.xlsx-ST8-Unnamed_1057
Genes (18): PRELP ART3 LRRC25 TNFRSF10B TGFA ANPEP CXCL16 KCTD5 FGFBP2 LTBR HEG1 CD244 BTN3A2 RNF149 AXL B4GALT1 ADAM9 SCG2

Column: mmc1.xlsx-ST8-Unnamed_1058
Genes (19): CHCHD6 HYAL1 SCARF2 EFHD1 IL16 S100A13 SCN4B MEGF9 CANT1 GGH SNCG MDK HGF TNFRSF1B TNFRSF21 CDA KDR PDGFC AMIGO2

Column: mmc1.xlsx-ST8-Unnamed_1059
Genes (19): GPKOW LRRC25 TCOF1 FLT4 APBB1IP MAN1A2 SSC5D CRIM1 KDR EPHB4 REG1A RTBDN SPON2 TCN2 PTPRC ADAM9 SERPING1 ACVRL1 GALNT10

Column: mmc1.xlsx-ST8-Unnamed_1060
Genes (19): ITGAM ERN1 CHCHD6 COL18A1 ITGB1 ORM1 IGSF3 THBS2 RSPO3 CD4 CDH2 VSIG2 LAIR1 CEACAM1 INHBB SNCG VGF AMIGO2 CSF1R

Column: mmc1.xlsx-ST8-Unnamed_1061
Genes (19): LAIR1 RTBDN LDLR CRIP2 WNT9A CALB2 DLL1 KCTD5 ENTPD2 CRIM1 IGFBP3 CLEC3B FABP4 FBLN2 TGFA CD163 ABCA2 RNASE4 CFH

Column: mmc1.xlsx-ST8-Unnamed_1062
Genes (19): FOLR2 TNFRSF6B S100A13 C1QTNF1 GPNMB CD248 ITGB1 TCTN3 YAP1 KLK6 ITGAM CALB2 FURIN ICAM1 PCOLCE LILRB4 VGF HEG1 FGF12

Column: mmc1.xlsx-ST8-Unnamed_1063
Genes (19): CD34 DDAH1 PTPRM SMOC1 CELSR2 MASP1 PRELP FGF12 TCOF1 CFD LMOD1 IFI30 SEZ6L2 CALB2 MEGF9 GGH GRPEL1 CLEC3B COMP

Column: mmc1.xlsx-ST8-Unnamed_1064
Genes (19): LILRB4 LCP1 DCTPP1 CD79B CEACAM1 CTBS CD274 RARRES2 SERPING1 ATRN HSPB6 TNFRSF10A STC1 TIMP1 EFHD1 ABCA2 CDA TNFRSF10B AXL

Column: mmc1.xlsx-ST8-Unnamed_1065
Genes (19): TCOF1 TNFRSF14 SERPINB8 SPINK2 TNFRSF1B IFI30 EPHB4 EFHD1 TGFA FGF12 THBS2 MARCO ERP44 SIGLEC10 SERPINF2 LCN2 FSTL1 TNFSF10 COL18A1

Column: mmc1.xlsx-ST8-Unnamed_1066
Genes (19): TNFRSF10B HS6ST2 PTPRN2 GALNT10 FNDC1 PLXNB2 GGH APBB1IP CFH PRELP PPL TNFRSF6B SCARF2 HSPG2 FUS LAMA4 HSPA2 EPHB4 BTD

Column: mmc1.xlsx-ST8-Unnamed_1067
Genes (19): IGSF3 FAS ADAMTS4 FST SERPINF1 PLIN1 LRRC25 SEL1L CA4 YAP1 CD300A CLEC1A C1RL LAMB1 TNFRSF1B GNPDA2 CD248 TYRO3 HSPB6

Column: mmc1.xlsx-ST8-Unnamed_1068
Genes (19): LCAT VASN CD99 GALNT10 KLK11 LDLR LILRB1 TNFRSF19 PLAT MFGE8 APBB1IP SCPEP1 EFHD1 TNFRSF10A GGH DDAH1 SNCG DLL1 SETMAR

Column: mmc1.xlsx-ST8-Unnamed_1069
Genes (19): ADAMTS4 INHBB ADAM8 CFI CCDC80 GLA ERN1 TTR FURIN SEZ6L EPHB4 GPKOW CHMP6 VSNL1 CFD AXL CKAP4 MARCO CA4

Column: mmc1.xlsx-ST8-Unnamed_1070
Genes (18): PLAUR RNASET2 CLEC10A SORCS2 RBP7 C2 GPNMB ATRN SETMAR CD163 SMOC1 CD79B LYVE1 SCARF2 LDLR CHGB INHBB CD300A

Column: mmc1.xlsx-ST8-Unnamed_1071
Genes (18): PLA2G7 TNFRSF10A ITIH4 MEPE NHLRC3 APBB1IP OGN SNCG ITGAM MASP1 CCDC80 VSNL1 DLL1 SERPINF2 BAG4 PCOLCE CNTN3 MATN2

Column: mmc1.xlsx-ST8-Unnamed_1072
Genes (18): FURIN ANGPTL7 GPNMB DSC2 GPKOW MARCO SERPINF1 ITGB2 CD58 MATN2 CD274 CD27 CD163 TNFSF13 LGALS3BP CD46 CHRDL1 HHEX

Column: mmc1.xlsx-ST8-Unnamed_1073
Genes (17): MASP1 ABCA2 DCTPP1 NFASC TINAGL1 PLXNB2 IGFBP3 IGFBP4 VSIG4 PCOLCE ZBTB17 GIPC2 NOTCH2 TNFSF10 C3 INHBB LCAT

Column: mmc1.xlsx-ST8-Unnamed_1074
Genes (17): MFAP5 SERPINA5 ITGBL1 NUCB2 CD274 FSTL1 PTPRM CFI SIGLEC1 ITGAM PTPRN2 CLEC1A CFB CRLF1 LRP11 CLEC14A SFRP4

Column: mmc1.xlsx-ST8-Unnamed_1075
Genes (16): PRCP KLK8 TNFSF10 THY1 SEZ6L2 DCTPP1 TCOF1 ANPEP SETMAR CDON SEL1L CTSS SYAP1 CD163 CD93 C3

Column: mmc1.xlsx-ST8-Unnamed_1076
Genes (15): CTSS CCDC80 HNRNPUL1 CSF1 PTPRN2 HYAL1 FSTL1 PCSK9 ABCA2 PILRA TGFBI PTPRM MFGE8 CEACAM1 PAM

Column: mmc1.xlsx-ST8-Unnamed_1077
Genes (16): LAMB1 FGFR2 BNIP3L TNFRSF6B ADAM8 LGALS9 SEL1L CD27 ESAM IL18BP IL18R1 SMOC2 PLAUR TNFRSF4 EDN1 TCOF1

Column: mmc1.xlsx-ST8-Unnamed_1078
Genes (16): SPON2 PLAT DCTPP1 TNFRSF11B TNFRSF21 TPK1 SORCS2 GGH MATN2 EPHA2 FST NCS1 ADAM8 IL16 GGT5 ATP6AP2

Column: mmc1.xlsx-ST8-Unnamed_1079
Genes (17): FABP3 ADAMTS4 GGH SSC5D LTBR FSTL1 SIGLEC7 RBFOX3 CDH2 IMMT CPM SEZ6L TNFRSF4 LRP11 CHRDL1 SORCS2 TFF2

Column: mmc1.xlsx-ST8-Unnamed_1080
Genes (15): HSPA2 TPK1 EPHA4 TNFAIP2 THBS4 IGFBP4 CD58 TNFRSF21 AGRN RSPO3 CD72 FBLN2 MAN1A2 NTRK2 CHGB

Column: mmc1.xlsx-ST8-Unnamed_1081
Genes (14): DTNB LAYN CD4 MAN1A2 IL18 FABP4 IMMT GLIPR1 CDON ANG C3 LAMB1 ROBO2 EPHA4

Column: mmc1.xlsx-ST8-Unnamed_1082
Genes (16): WDR46 TCTN3 NOTCH2 KLK6 SIGLEC10 APBB1IP SFRP4 GRN OSMR ACP5 PDZK1 ANGPTL4 CTSS NPC2 SERPINA5 ANGPTL2

Column: mmc1.xlsx-ST8-Unnamed_1083
Genes (17): TCTN3 NUCB2 SCG2 PLAT APBB1IP CTSO CTSS TNFRSF14 ROR1 EGLN1 CD93 ICAM1 CEACAM19 GLIPR1 SMOC2 ST6GAL1 CTBS

Column: mmc1.xlsx-ST8-Unnamed_1084
Genes (17): IFNAR1 RTN4R BTD HAVCR2 TNFRSF14 EDN1 EPHA2 CTSO PLA2G7 INHBB PLIN1 SWAP70 NOTCH1 INSR CA4 SIAE PILRA

Column: mmc1.xlsx-ST8-Unnamed_1085
Genes (17): ITGBL1 CTHRC1 ADAM22 TPP1 LTBR PPL VIT BTD HGF ANPEP SMOC2 C1RL TNFSF13 HAVCR2 GGT5 CLEC5A LILRB1

Column: mmc1.xlsx-ST8-Unnamed_1086
Genes (17): MYOC FAS SERPINA3 TPK1 TNFRSF21 PTPRC CDNF VWA1 EPHA2 CD163 INHBB CD93 PIK3IP1 C1RL CDH1 ANPEP CD14

Column: mmc1.xlsx-ST8-Unnamed_1087
Genes (16): CD163 TTR XG CEACAM19 TNFRSF19 CYTL1 DCTPP1 PILRA B4GALT1 VWA1 LTBR IMMT GLA CD4 NADK HYAL1

Column: mmc1.xlsx-ST8-Unnamed_1088
Genes (17): PCBD1 LYVE1 ANGPTL2 SWAP70 TNFRSF21 PCOLCE MB CD302 CHCHD6 HEPH TPK1 C2 HSPA2 HYAL1 CRHBP CKAP4 IL18BP

Column: mmc1.xlsx-ST8-Unnamed_1089
Genes (17): RNASET2 IL18BP SPON2 NHLRC3 ANGPTL2 PTPRM KDR C2 TGFB1 CGREF1 MAN1A2 PLAT LILRB2 GLIPR1 EPS8L2 GRN GAS6

Column: mmc1.xlsx-ST8-Unnamed_1090
Genes (17): BTN2A1 QPCT CD72 AHNAK2 SPARCL1 TCTN3 SPON2 IFNAR1 CDH2 PRSS22 CD55 CD46 LAIR1 CD4 ITGB2 DCTPP1 CHGB

Column: mmc1.xlsx-ST8-Unnamed_1091
Genes (17): SFRP1 CDH2 NFASC FSTL1 CELSR2 AHNAK CRHBP SELPLG VSIG4 RTBDN ADAM22 FBLN2 ALCAM CSTB GPD1 IL10RB GLIPR1

Column: mmc1.xlsx-ST8-Unnamed_1092
Genes (17): TCTN3 ITGB1 THY1 TIMP1 POLR2F CLEC14A CD14 GCHFR HSPA2 CDH1 TNFSF13 NHLRC3 ANGPTL4 F10 LSP1 DTNB FBLN2

Column: mmc1.xlsx-ST8-Unnamed_1093
Genes (16): KLK6 CYTL1 CDH1 LGALS9 SFRP4 CALB2 ACTA2 CD46 RNF149 EFNA1 FGA LAMB1 DTNB CEACAM19 ITGA2 TNFRSF14

Column: mmc1.xlsx-ST8-Unnamed_1094
Genes (16): BTD CD5 TGFBI PXN IL16 SWAP70 TGFBR2 RARRES2 CTBS KLK6 DDR1 TINAGL1 GFAP PLAT LMNB2 PILRA

Column: mmc1.xlsx-ST8-Unnamed_1095
Genes (16): FGF12 FLT1 SSC5D TPK1 CTBS TGFB1 CHGB C1RL GGT1 BAIAP2 SORT1 CFB ADAMTS15 NCS1 NRCAM PGF

Column: mmc1.xlsx-ST8-Unnamed_1096
Genes (16): FAM20A CPM TNFRSF19 THY1 PCBD1 C3 INSR PODXL PRELP SWAP70 IL18R1 FABP4 GLIPR1 CLEC4A ITGAV SERPINA3

Column: mmc1.xlsx-ST8-Unnamed_1097
Genes (17): PPL AGRN FAS AHNAK2 FAP TFPI C1R EFHD1 EPHB6 TNFRSF19 SFRP4 CKAP4 ICAM1 IFNAR1 FGFBP3 TGFB1 GPR37

Column: mmc1.xlsx-ST8-Unnamed_1098
Genes (17): FAS EGFR CSF1 OGFR PODXL ANGPTL4 CD93 LYVE1 NTRK2 EPHB4 CX3CL1 LMOD1 PEPD SFRP1 CKAP4 NOTCH1 C2

Column: mmc1.xlsx-ST8-Unnamed_1099
Genes (17): CD14 STC1 LMNB2 HNMT THBD CGREF1 PILRA CD300A IFNGR2 OSMR CD55 C2 CTHRC1 TTR DDR1 SELE AHNAK2

Column: mmc1.xlsx-ST8-Unnamed_1100
Genes (17): LSP1 IGSF8 HGF LYVE1 CYTL1 ITGB2 DLL1 SWAP70 ERP44 RBP5 SFRP1 CD55 PIK3IP1 NCS1 FGFR2 AHNAK LTBP2

Column: mmc1.xlsx-ST8-Unnamed_1101
Genes (17): WFDC2 RGMB CPM CD14 CGREF1 TNFRSF10A GHR NHLRC3 PTPRC AHNAK PVR GFAP VSIG4 TGFB1 ACTA2 LAMA4 GGT5

Column: mmc1.xlsx-ST8-Unnamed_1102
Genes (17): BTN3A2 VASN POLR2F CD46 CPXM2 CNTN3 ENPP2 SPARCL1 MOG NRCAM L1CAM NHLRC3 CHCHD6 CLEC1A XG TPK1 NOTCH1

Column: mmc1.xlsx-ST8-Unnamed_1103
Genes (17): LGALS3 FETUB IMMT KDR THOP1 SETMAR GIMAP7 CRLF1 NT5C1A CTHRC1 GGT1 ITGB2 TINAGL1 SFRP1 CD46 GPR37 CD302

Column: mmc1.xlsx-ST8-Unnamed_1104
Genes (17): RNF149 TINAGL1 CCDC80 LAIR1 RGMB LY96 ADAM9 ITGAV EPS8L2 ALCAM CDNF OGFR CFHR5 VSIG4 PAMR1 DPP4 ANGPTL2

Column: mmc1.xlsx-ST8-Unnamed_1105
Genes (16): CD14 SNRPB2 GLA GLIPR1 RNASE6 AMIGO2 BTN2A1 GAS6 CFB AHSG ESAM PLAUR POLR2F LRIG3 GSR RTBDN

Column: mmc1.xlsx-ST8-Unnamed_1106
Genes (16): SELE IFNAR1 C5 ITGA5 CD302 CD164 ANGPTL3 THY1 PDGFRA GFAP MATN2 SSC5D ITIH4 RARRES2 GDF15 ISM1

Column: mmc1.xlsx-ST8-Unnamed_1107
Genes (15): NPL C1R PRELP PCDH1 FABP4 IGF2R VWC2 IGFBP4 QPCT IL10RB GPD1 TEK EPS8L2 OGFR ADAM22

Column: mmc1.xlsx-ST8-Unnamed_1108
Genes (16): RNF149 ASPN HNMT F10 NFASC CDON JAM2 ICAM1 PHOSPHO1 LSP1 CLEC3B SELE IGSF9 PTPRR CSF1 BTN2A1

Column: mmc1.xlsx-ST8-Unnamed_1109
Genes (16): CTSS INHBC CDH1 PHYKPL CLEC14A FNDC1 LMOD1 LILRB4 TF LGALS9 GPD1 ESAM C5 ERBB2 PGF ACTA2

Column: mmc1.xlsx-ST8-Unnamed_1110
Genes (17): PRCP PAM TNFRSF10B IL10RB PTS CD300A SSC5D GGT1 LMNB2 CEACAM19 FAM20A PROS1 ELN STC1 NCS1 LSP1 MOG

Column: mmc1.xlsx-ST8-Unnamed_1111
Genes (17): CPM ITGAV NCS1 MSR1 LRIG3 TGFBI SHISA5 ZHX2 CHCHD10 SMOC2 RSPO3 F10 ERP44 GGT1 EGFR TNFRSF1B SWAP70

Column: mmc1.xlsx-ST8-Unnamed_1112
Genes (17): CFP ADAMTSL4 CPM ITGAV DLL1 LRIG3 ST6GAL1 STC2 IL18R1 ERN1 EPHA2 LAMA4 TGFBR2 FSTL3 FABP4 PCDH1 TGFB1

Column: mmc1.xlsx-ST8-Unnamed_1113
Genes (17): WFDC2 LRIG3 NOTCH1 PGF GM2A LTBR EFNA4 EPHB6 FURIN VASN TNFRSF11B HS3ST3B1 CD14 NPC2 NDUFA5 IFNLR1 IL1R2

Column: mmc1.xlsx-ST8-Unnamed_1114
Genes (17): CD4 BTN3A2 CYTL1 C4BPB CDNF NOTCH1 LDLR IGSF8 ICAM1 PEPD RBFOX3 IGFBPL1 ISM1 PCDH1 TFPI CTHRC1 PTPRB

Column: mmc1.xlsx-ST8-Unnamed_1115
Genes (17): GPNMB CTHRC1 HNMT NTRK2 EGFR JAM3 NT5C1A EPHB6 PEPD GFAP SMOC1 LMOD1 GLA GSR ADAM9 GRN FAM3C

Column: mmc1.xlsx-ST8-Unnamed_1116
Genes (15): CD302 ANG TCTN3 HS6ST1 THBD STC2 MARCO NRCAM RNASE6 STC1 APOM ITIH4 HNMT AMIGO2 BMPER

Column: mmc1.xlsx-ST8-Unnamed_1117
Genes (16): QPCT RBP5 SCARF1 EFCAB14 GPR37 CRIM1 CR1 DTX3 TNFRSF12A PRAP1 TF CELSR2 OSMR CLSTN3 ERP44 EPS8L2

Column: mmc1.xlsx-ST8-Unnamed_1118
Genes (16): PALM SCG2 NEO1 TF OGFR BTN2A1 TIMP1 CLEC1A KIF1C CLEC14A GHR ELN LAMA4 IGF2R VGF BTN3A2

Column: mmc1.xlsx-ST8-Unnamed_1119
Genes (16): DPT SELE NPPC PTPRN2 ELN PTPRF SCRG1 TNFRSF14 APOC1 PRCP MSR1 PTPRC ERBB3 EFEMP1 THOP1 C5

Column: mmc1.xlsx-ST8-Unnamed_1120
Genes (16): SCARA5 B4GALT1 ADAM9 ITGA5 STC2 SPINK1 BTD SEL1L HYOU1 PLIN1 TGFBI IL10RB RFC4 CCDC80 IFI30 GPD1

Column: mmc1.xlsx-ST8-Unnamed_1121
Genes (16): RGMA MFGE8 IGF2R KDR PLAUR PROS1 F10 RBFOX3 AMIGO2 IGF1R WFDC2 C1RL VASN TNFRSF10B MSR1 ACTA2

Column: mmc1.xlsx-ST8-Unnamed_1122
Genes (16): GDF15 ADA MOG ADAM8 LAIR1 IGFBP6 SERPINA3 WFDC2 TNFRSF1B CHRDL1 SMAD5 GLA BTN3A2 EFNA1 NTRK2 EFNA4

Column: mmc1.xlsx-ST8-Unnamed_1123
Genes (16): ANG SEMA3F ADAM9 GIPC2 GGT1 CKAP4 ITIH4 HIP1R ERBB2 BMPER CEBPB CRIM1 ITGB1 BTN3A2 TGFBR2 GALNT10

Column: mmc1.xlsx-ST8-Unnamed_1124
Genes (17): NAGPA AMIGO2 NPL IL13RA1 ADAM9 ENO3 TFPI SERPINA5 ITGAV CALB2 PGF OSMR FABP3 C2 LGALS3BP PROS1 ERN1

Column: mmc1.xlsx-ST8-Unnamed_1125
Genes (17): FGF12 TFPI IFI30 AMIGO2 CD55 CRIM1 GFRA1 CLEC14A SCG2 TNFRSF1A CTSS EGFR PENK LRIG3 NUCB2 TYRO3 KLF4

Column: mmc1.xlsx-ST8-Unnamed_1126
Genes (17): ISM1 PRCP CFP LDLR EDN1 EGFR VGF CTSO ERBB3 TNFSF13B NHLRC3 ASGR1 PRELP COLEC12 PTPRC TNFRSF10B GDF15

Column: mmc1.xlsx-ST8-Unnamed_1127
Genes (17): CD46 PCDH1 PAM C1S EFHD1 IGF1R TNFRSF1B CLEC3B B4GALT1 COL15A1 CFP IL1R2 CA12 CRIM1 VSNL1 HAVCR2 TGFBI

Column: mmc1.xlsx-ST8-Unnamed_1128
Genes (16): GALNT10 TNFRSF11B IFI30 TINAGL1 FSTL3 EPHB6 CHCHD6 NOS3 SMAD5 THBD NPL CXCL16 SMOC2 ANPEP EPHB4 GPNMB

Column: mmc1.xlsx-ST8-Unnamed_1129
Genes (16): TNFRSF12A RBFOX3 IGSF3 CD274 EPHA2 TNFRSF10B PEPD ADM KDR NPDC1 TFF3 CLEC3B CFB SEMA3F BAG3 ERN1

Column: mmc1.xlsx-ST8-Unnamed_1130
Genes (17): EFNA4 CANT1 CD300C GHR RNASE6 LILRB4 NTRK2 HS3ST3B1 TNFRSF1B THY1 CD300A TNFSF10 LAIR1 LAMP2 SEMA4C CD4 HNMT

Column: mmc1.xlsx-ST8-Unnamed_1131
Genes (17): DTNB CD83 ITGB1 TGFBR3 CPXM2 C1R PTPRB NAGPA CELSR2 RELT GALNT10 SCRG1 PTPRN2 ANG C8B DLL1 TF

Column: mmc1.xlsx-ST8-Unnamed_1132
Genes (17): CTBS BTD CSF1 FGF12 ITGA5 GALNT10 OSMR FAM3C ELN LDLR ERN1 GFRA1 FURIN SEL1L CD36 SCRG1 FGFR4

Column: mmc1.xlsx-ST8-Unnamed_1133
Genes (17): C1RL MASP1 MFGE8 BTN3A2 IGF2R SMOC1 INSR TYRO3 MCAM IL13RA1 COL15A1 SCG2 PRELP ITGA5 ACVRL1 HS3ST3B1 LGALS9

Column: mmc1.xlsx-ST8-Unnamed_1134
Genes (17): RNASE4 SCN4B APOA4 ADAM8 HS6ST1 CXCL16 PLXNB2 LYVE1 RTN4R LMNB2 LDLR PLAU HSPB6 PENK SERPINA3 IGFBP6 IGF2R

Column: mmc1.xlsx-ST8-Unnamed_1135
Genes (17): CD83 DPT CANT1 EPHB4 PKD1 SORCS2 TNFRSF19 HGF NEO1 IGFBP6 PALM CLEC1A VSNL1 PTPRS ADAM9 HEG1 BCHE

Column: mmc1.xlsx-ST8-Unnamed_1136
Genes (15): GPNMB SETMAR IGSF3 PTPRC TNFSF10 ITGB2 TIMP4 FABP3 ERBB2 CKAP4 IGF1R NCS1 MEGF9 AMIGO2 FGFR4

Column: mmc1.xlsx-ST8-Unnamed_1137
Genes (15): CPM PROS1 CD300A SMAD5 PTPRN2 OGN C2 RNF149 COL18A1 B4GALT1 MASP1 DPY30 CRIM1 CCDC80 ACVRL1

Column: mmc1.xlsx-ST8-Unnamed_1138
Genes (16): DLL1 CFH SEMA3F TINAGL1 TNFRSF1A NGRN PLAUR SEL1L SERPINC1 VGF TREM2 CD58 CD274 AGRN ORM1 CHCHD6

Column: mmc1.xlsx-ST8-Unnamed_1139
Genes (17): C1S KDR NOTCH2 LILRB4 MATN2 FURIN ASGR1 TNFSF10 ATRN HEG1 ADAM8 ALCAM TXNDC15 NAGPA CD274 ESAM NPC2

Column: mmc1.xlsx-ST8-Unnamed_1140
Genes (17): IL16 FSTL3 HIP1R NUCB2 CFB COL15A1 MEGF9 NEO1 PTPRN2 PLXNB2 C1S IGFBP4 PTPRF SERPINF2 ST6GAL1 LAIR1 AGR3

Column: mmc1.xlsx-ST8-Unnamed_1141
Genes (17): ADM CTSO CDON CANT1 THY1 FSTL3 NOTCH1 NID1 CLMP FABP4 SEL1L CFH RTBDN FABP3 CLEC1A MFGE8 IFI30

Column: mmc1.xlsx-ST8-Unnamed_1142
Genes (17): SERPINA5 SETMAR ADM CSF1 OGN MFGE8 ANPEP CD300E TNFRSF10B CTHRC1 PEAR1 LCAT ATRN ACVRL1 SORCS2 EFNA4 ITGB1

Column: mmc1.xlsx-ST8-Unnamed_1143
Genes (17): BAG3 LAYN FABP3 CCDC80 CTSS LGALS9 TNFRSF1B CFI GSR PTPRB PLA2G15 CALB2 SERPINF2 ADAM8 GLA RNASE4 EFNA4

Column: mmc1.xlsx-ST8-Unnamed_1144
Genes (15): HEG1 BMPER ACY1 PTPRB CD58 SORCS2 LMNB2 NOTCH2 GALNT10 SMOC2 PLAUR HYAL1 CD302 RNASET2 RARRES2

Column: mmc1.xlsx-ST8-Unnamed_1145
Genes (15): FGF12 NOTCH2 CD58 SERPING1 BCHE EPS8L2 IL13RA1 BMPER QPCT LDLR CES2 MATN2 IL18BP NUCB2 EPHA2

Column: mmc1.xlsx-ST8-Unnamed_1146
Genes (15): NCS1 IGFBP4 PRELP HAVCR2 SPON2 LGALS3BP BTN2A1 FNTA PENK CTSO COL18A1 NOTCH2 LTBR GPNMB IL13RA1

Column: mmc1.xlsx-ST8-Unnamed_1147
Genes (14): CD4 CPM GUSB CDON CFH ANPEP C5 HSPB6 MASP1 FBLN2 CTSL HAVCR2 PALM NUCB2

Column: mmc1.xlsx-ST8-Unnamed_1148
Genes (14): IL18R1 ST6GAL1 GRN EFHD1 BAG3 CTSO DTNB ANPEP YAP1 IL6R IL10RB TNFSF10 IGF1R CTSS

Column: mmc1.xlsx-ST8-Unnamed_1149
Genes (14): F10 TCTN3 SMAD5 ANG KLK6 ANPEP VWA1 EPHB4 KLKB1 EDN1 HYAL1 PTPRN2 LGALS4 CFD

Column: mmc1.xlsx-ST8-Unnamed_1150
Genes (13): CTBS HGF PHOSPHO1 SPINT2 NOTCH1 ATRN SEL1L EFNA1 CELSR2 HYAL1 IL18BP SEMA3F SMOC2

Column: mmc1.xlsx-ST8-Unnamed_1151
Genes (14): NAGPA CCL21 FBLN2 IL18BP INSR EPHA2 TGFBR2 MFGE8 COL15A1 CTHRC1 TIMP1 PTPRC IGSF3 SERPINF2

Column: mmc1.xlsx-ST8-Unnamed_1152
Genes (15): PGF GFRA1 CXCL16 CD300A HSPG2 SPON2 LAIR1 DTNB PPP3R1 ADAM8 LTBR EDA2R TNFRSF14 IL10RB CDH2

Column: mmc1.xlsx-ST8-Unnamed_1153
Genes (15): FBLN2 CDH2 FAM20A EFNA1 B3GNT7 BTD CLMP CD4 SORCS2 PPL F3 CXCL16 CANT1 ITGB1 DLL1

Column: mmc1.xlsx-ST8-Unnamed_1154
Genes (14): FGFR4 SERPINF1 TFPI C1RL FLT1 RARRES2 FURIN CANT1 EGFL7 DTNB OGN COL6A3 GRN FAS

Column: mmc1.xlsx-ST8-Unnamed_1155
Genes (15): CD58 ACVRL1 EGFR LGMN PPL FGFR4 TNFRSF19 TTR COMP TCTN3 LCAT SMOC1 TGFBR2 KLK6 IGFBP7

Column: mmc1.xlsx-ST8-Unnamed_1156
Genes (14): ACVRL1 CKAP4 NOTCH2 FAS PGF CFP CSF3R RNASE4 CELSR2 PLXNB2 HSPB6 CFI LYVE1 CTBS

Column: mmc1.xlsx-ST8-Unnamed_1157
Genes (14): EPHB4 CLEC1A CSPG4 HEG1 TIMP1 NUCB2 F3 THBD CGREF1 RNASE4 FAM20A INSR C2 TTR

Column: mmc1.xlsx-ST8-Unnamed_1158
Genes (14): TNFRSF12A SETMAR TNFRSF14 CTSO SERPING1 HEG1 KLK13 ITGB2 PHOSPHO1 CD55 EDA2R TFPI PPL GPC1

Column: mmc1.xlsx-ST8-Unnamed_1159
Genes (14): CD300A PLAUR HAVCR2 COL18A1 AHNAK BTD SERPING1 EGFR PPL VSIG4 LYVE1 FAS CPXM2 REG4

Column: mmc1.xlsx-ST8-Unnamed_1160
Genes (14): TTR ANPEP PKD1 THPO CFH IL1R2 MATN2 COL18A1 RNASE6 FAS C1RL POLR2F NHLRC3 CHCHD10

Column: mmc1.xlsx-ST8-Unnamed_1161
Genes (13): IGFBP4 SERPINA3 CD46 CRLF1 HYAL1 TNFRSF12A CD40 LYVE1 CFH SCRG1 YAP1 MARCO ITGB2

Column: mmc1.xlsx-ST8-Unnamed_1162
Genes (13): CILP CFD PKD1 F7 YAP1 ITGA5 IL18BP TNFRSF19 TINAGL1 RNF149 VSIG4 CTSS PRAP1

Column: mmc1.xlsx-ST8-Unnamed_1163
Genes (14): ITGB2 SPON2 CD99 CKAP4 SERPINA6 SERPINF2 IGF2R STAB2 CGREF1 IL16 LIFR EDN1 PLXNB2 CFB

Column: mmc1.xlsx-ST8-Unnamed_1164
Genes (14): GHR CLEC1A VSIG4 FBLN2 THY1 C2 SORBS1 HSPG2 IGFBP6 CLEC4G SSC5D ITGB2 CFD PAM

Column: mmc1.xlsx-ST8-Unnamed_1165
Genes (14): CD55 ASGR2 VSIG4 C1R SERPINF2 TGOLN2 RNASE6 SMOC2 DPT DTNB CRLF1 CLMP HSDL2 FABP4

Column: mmc1.xlsx-ST8-Unnamed_1166
Genes (14): AHNAK VWC2 GSN ICAM1 CSF1 SERPINF1 ERBB2 NPY SCRG1 EPHA2 HSPG2 EFEMP1 POLR2F KLK6

Column: mmc1.xlsx-ST8-Unnamed_1167
Genes (14): SCARA5 CLMP CTBS LTBR DCN CRLF1 LMOD1 LCAT ITGA5 PLAUR CD164 LGALS9 RNF149 NHLRC3

Column: mmc1.xlsx-ST8-Unnamed_1168
Genes (14): STC1 INSR CFI NGRN JAM2 VEGFB PROS1 IL15RA CD4 LCAT VWC2 RNF149 CD46 LMNB2

Column: mmc1.xlsx-ST8-Unnamed_1169
Genes (13): IL16 NCS1 CFI MERTK IGFBP4 TINAGL1 FAS CRHBP PROS1 RNF149 TNFRSF1A PCSK9 ERP44

Column: mmc1.xlsx-ST8-Unnamed_1170
Genes (11): CTSS TTR SSC5D CPM LAMA4 BLMH ESAM IL6ST ASGR1 CFB GRN

Column: mmc1.xlsx-ST8-Unnamed_1171
Genes (12): EDN1 NPPC FABP4 IL16 SSC5D THY1 TCTN3 ASGR1 NPC2 CDHR5 LYVE1 C1S

Column: mmc1.xlsx-ST8-Unnamed_1172
Genes (12): C1R CELSR2 ADM PKD1 FSTL3 ST6GAL1 PAM GM2A RSPO3 SSC5D PLIN1 RECK

Column: mmc1.xlsx-ST8-Unnamed_1173
Genes (12): IFNGR1 VASN EFNA4 CD38 RSPO3 CGREF1 CSF1 FABP4 ICAM1 SNED1 TNFRSF21 TIMP1

Column: mmc1.xlsx-ST8-Unnamed_1174
Genes (12): CNTN3 FABP4 TNFRSF14 ICAM1 SIGLEC7 ADM LMOD1 LGALS9 PTPRB WARS1 NOTCH1 LGALS3

Column: mmc1.xlsx-ST8-Unnamed_1175
Genes (12): FAM3C F11 BTD CDNF ITGB2 LMNB2 EFNA4 ERP44 ADAMTS1 MAN1A2 RGMB LMOD1

Column: mmc1.xlsx-ST8-Unnamed_1176
Genes (12): STC1 BMPER BCHE VSIG4 GLA CD4 ANGPTL1 C1RL GM2A LAMA4 PTPRB GSR

Column: mmc1.xlsx-ST8-Unnamed_1177
Genes (11): LMOD1 ERP44 CD302 IL13RA1 COQ7 SERPINA3 HEPH NCS1 POLR2F PLIN1 CRIP2

Column: mmc1.xlsx-ST8-Unnamed_1178
Genes (11): ADAMTSL2 EPS8L2 LAMA4 CRELD1 STC1 CPM VASN PENK TNFRSF19 CD164 ENAH

Column: mmc1.xlsx-ST8-Unnamed_1179
Genes (12): CKAP4 TCTN3 MAMDC2 ITIH4 CRLF1 LAMA4 ERBB3 BTN2A1 AGRN NPPC DTX3 VIT

Column: mmc1.xlsx-ST8-Unnamed_1180
Genes (12): C2 PALM C5 BTD SEMA3F PLIN1 NPC2 HMOX2 NFASC GLA RNF149 CD300E

Column: mmc1.xlsx-ST8-Unnamed_1181
Genes (12): IL10RB HEPH ST6GAL1 CLEC14A MAD1L1 SSC5D VASN A1BG CD55 LGALS3 SERPINA3 IGF1R

Column: mmc1.xlsx-ST8-Unnamed_1182
Genes (12): F10 PRCP CDNF FABP4 PON2 SMAD5 LAMP2 GLA RNASET2 AHNAK NOTCH1 C2

Column: mmc1.xlsx-ST8-Unnamed_1183
Genes (12): RNASET2 ADAMTSL2 SEMA3F GLA ICAM1 TGFBI FLRT2 NHLRC3 GFRA1 RGMB CD55 EFNA1

Column: mmc1.xlsx-ST8-Unnamed_1184
Genes (11): NAGPA IL18R1 GSR PIGR COLEC12 CD46 ADAMTSL2 TGFBR2 ITIH4 LMOD1 AHNAK

Column: mmc1.xlsx-ST8-Unnamed_1185
Genes (12): STC1 TNFRSF11B CD302 NHLRC3 COCH ITIH4 QPCT CXCL16 TINAGL1 CLEC14A PGF GFRA1

Column: mmc1.xlsx-ST8-Unnamed_1186
Genes (11): CFB ALCAM CXCL16 PDGFC NFASC TFPI RBFOX3 PRCP EPS8L2 ERP44 CANT1

Column: mmc1.xlsx-ST8-Unnamed_1187
Genes (12): CFB CLEC14A CANT1 FGFR4 LAMA4 NTRK2 THY1 TCN2 PRCP CTSL BTN2A1 EGFR

Column: mmc1.xlsx-ST8-Unnamed_1188
Genes (11): PLIN1 FGA IL18R1 ANG CFP CSF1R C5 ACVRL1 TGFBI C1R FGFR4

Column: mmc1.xlsx-ST8-Unnamed_1189
Genes (11): PRCP OSMR VASN THBD IL18R1 FAP MEGF9 ACVRL1 IL10RB KCTD5 CSF1

Column: mmc1.xlsx-ST8-Unnamed_1190
Genes (10): ANG CFH SCG2 TNFRSF12A RNASE4 TNFRSF11B EFNA1 LGALS3 LGALS9 SLC39A5

Column: mmc1.xlsx-ST8-Unnamed_1191
Genes (10): OSMR C1QTNF1 CDNF RBFOX3 TGFBR2 RTN4R YAP1 CPXM2 LMNB2 HEG1

Column: mmc1.xlsx-ST8-Unnamed_1192
Genes (11): PGF SERPINF2 RNASE6 NCS1 CD34 GLA NTRK2 COL18A1 CPM HGF PTPRC

Column: mmc1.xlsx-ST8-Unnamed_1193
Genes (11): CHCHD6 PTPRC ANG CPM B4GALT1 RNASET2 HSPG2 PHLDB1 SCRG1 CFH SERPIND1

Column: mmc1.xlsx-ST8-Unnamed_1194
Genes (12): CHCHD6 CLMP OSMR ITIH4 FAM3B LILRA5 ITGA5 B4GALT1 YAP1 NPC2 KDR TFPI
